Paper: PMC6524494
Gene lists read by software from the paper's tables and supplementary files (Rummagene). Names were converted to human gene symbols, whatever the organism studied; row order is not kept.

Column: NRR-14-1293.nxml--Phospholipid
Caption: **Table 2**  Reported effect of different phospholipids on channels of the TREK subfamilyLPCLPILPALPSLPEPCPAF
Genes (6): PCLAF, IRF6, PCSK7, LPA, PC, SLC7A7
